Source: Rummagene, which extracts columns of genes from supplementary tables. Genes are given as human symbols even where the study used another organism, and not in the table's order.

Genes (96): ADGRG4 ADH1A ALDOA APOBEC2 APOD APOH ASAH1 ATF3 BSCL2 C12orf75 CADPS CALY CD44 CEP126 CHGA CHGB CLDN4 CLTRN CLU COL22A1 COL2A1 COMTD1 CPE CRYGD CST3 CYP3A5 DDC DIRAS3 DNAJB1 EEF1A2 ENDOD1 ERO1B FEV FKBP2 FXYD5 GEM GPM6A HSPA1A HSPA1B ID1 IGFBP3 IRF1 KIF12 KLF6 LGALS2 LGALS4 LRP1B LYZ MBOAT4 MEIS2 MINDY3 MNX1 MS4A8 MSMB MT-ATP8 MT-ND6 MUC1 MYO15B NCKAP5 NEFL NEFM NKX6-3 NR4A1 PARP1 PCSK1N PEMT PKIB PPFIBP1 PPIB PRODH2 RAB3B RBP4 RESP18 RGS2 S100A10 S100A11 SEC11C SERPINE2 SERPINF2 SLAMF9 SLC18A1 SMIM1 SMOC1 SOCS3 SSR4 STMN1 STMN2 TAC1 TIMP1 TM4SF20 TM4SF5 TUBA1A VIP VTN ZFAND6 ZFP36
Column: CTM2-16-e70920-s001.docx-1-Gene

Genes (42): ADD2 ANKRD65 ARC ARX ASCL1 ATP2B2 BEST3 CA9 CLU CPA5 DOK5 ELAVL2 ERBB4 GABRB2 GPC5 GRP HAPLN2 HRH3 HS3ST5 IGFBP3 ISL1 JUN LGI4 LRFN5 LYPD6 NEFL NSG2 NTS NUPR1 PDE1B PHYHIP PPEF2 PRAMEF5 RAB3IL1 RNF144A SLC43A1 SRRM4 STC2 SV2B TMEM132D UNC5A WDR49
Column: CTM2-16-e70920-s001.docx-2-Gene

Genes (52): ACOT7 ADAM12 ADAM19 ADAMTS4 ADAMTS8 ADH1B ADM AEBP1 ALDH18A1 ALDH1A2 ANGPT2 ANGPTL2 ANLN ANXA1 APLN APLNR APRT ASPM ATP8B1 B3GNT3 BICC1 BMP1 BUB1B CASP4 CCL2 CCNA2 CCNB2 CD14 CD44 CDK1 CENPE CHGA CHGB CXCR4 ESM1 FRZB IGFBP7 INSR LXN MSMB NOTCH3 PDGFRA PDGFRB PECAM1 PGF PLAC9 PXDN RBP4 RGCC SFRP2 THBS4 TTR
Column: CTM2-16-e70920-s001.docx-3-Gene_symbols

Genes (51): ACKR1 ACTB ACTG1 ACTN4 ADM CALD1 CENPF CFD CH25H CHST1 CKAP2 CKS1B CMTM3 COL12A1 COL1A1 COL1A2 COL3A1 COL5A1 COL5A2 CXCL10 CYP1B1 DCN DKK3 DPYSL3 EMILIN1 FBLIM1 FBLN1 FBN1 FILIP1 FKBP10 FLNC FRRS1 FSCN1 HIGD1B IGFBP3 IGFBP5 INSR LOX LYZ MCAM MYH9 MYL9 MYO1B NR2F2 PCSK1N PXDN RHOB SLAMF9 VIM VTN VWF
Column: CTM2-16-e70920-s001.docx-3-Gene_symbols_1

Genes (52): ANGPT2 CALD1 CALM1 CALR CDH5 CFL1 CLU COX4I2 CSPG4 FSCN1 GJB2 HMMR IFITM1 IGFBP4 IGFBP5 IGFBP6 IGSF10 ISLR ITGA1 ITGB3 KIF11 KIF15 KIF20B KIT LAMB1 LBP LCP2 LGALS1 LGMN LHFPL6 LOX LOXL2 LOXL3 LRG1 LTBP4 LUM MARCKS MARCKSL1 MCAM MCM5 MEOX1 MFAP4 MKI67 MS4A8 PAM PCSK1 PFN1 PGF PI16 RHOC TAC1 THY1
Column: CTM2-16-e70920-s001.docx-3-Gene_symbols_2

Genes (54): ACTA2 APLN ARHGDIB CD93 COXFA4L2 CPE CRYGD FBLN1 FSTL1 IGFBP2 ITGB1 LAMA4 LAMC1 LGALS1 LUM LXN MCAM MFAP5 MFGE8 MMP14 MYC NDC80 NECTIN2 NFIL3 NT5DC2 PARP3 PDLIM1 PGF PLEKHO1 PLEKHO2 PLVAP POSTN PRC1 PTGFRN PTGS2 PXDN RAMP3 RGS5 ROBO1 RRM2 RUNX1 S100A6 SCG3 SCG5 SCGB3A1 SELE SELP SERPINE1 SERPING1 SLC16A6 SLC43A3 SPARC SPARCL1 TPH1
Column: CTM2-16-e70920-s001.docx-3-Gene_symbols_3

Genes (41): ANGPTL2 BGN CD36 COL18A1 COL4A1 COL4A2 CSRP2 CTHRC1 CXCR4 DCN EFEMP1 F5 GSN LOX MYL9 SERPINH1 SLC7A11 SLC7A7 SPARCL1 SPP1 STING1 SULF1 SULF2 SYNPO TACC3 THBS1 THBS2 THY1 TIMP1 TLR2 TMEM176A TNC TNFSF8 TNXB TOP2A TPX2 TUBB6 UBE2C UPP1 VCAN VWF
Column: CTM2-16-e70920-s001.docx-3-Gene_symbols_4

Genes (23): AP3M2 CCR4 CD163 CD40 CTLA4 FOXP3 FXYD5 GPR183 HLA-B HLA-DRB1 IFNG IL12RB1 ITM2A JUNB LAG3 METTL8 PDCD1 PRF1 S100A8 SLC2A3 SPOCK2 TCF7 TSHZ2
Column: CTM2-16-e70920-s001.docx-4-Genes

Genes (19): CD28 CD4 CD83 FYB1 GZMB HLA-C HLA-DRB3 IL2RA LEF1 NDUFV2 PASK RILPL2 RNASET2 RNF19A S100A9 SELENOP TIGIT TNF YPEL5
Column: CTM2-16-e70920-s001.docx-4-Genes_1

Genes (18): APOE ARID5B CD86 CMTM8 DDIT4 DUSP5 GK GZMA HLA-DRB4 ICOS IRF1 LAG3 NR3C1 PDCD1 SELL SOCS3 TBX21 TRAT1
Column: CTM2-16-e70920-s001.docx-4-Genes_2

Genes (15): CCR7 CTLA4 CXCR3 CXCR5 FAAH2 HAVCR2 HLA-DRA HLA-DRB5 IL6ST ITGAX KLRG1 MAF SARAF SRGN TNIK
Column: CTM2-16-e70920-s001.docx-4-Genes_3

Paper: PMC13811858
